Paper: PMC12465595
Source: Rummagene, which extracts columns of genes from supplementary tables. Genes are given as human symbols even where the study used another organism, and not in the table's order.

Column: 13287_2025_Article_4626.nxml-Table_1-mRNA
Genes (11): GAPDH SLC6A3 AKT1 MAP2 LRRK2 NR4A2 IL6 SNCA FOXA2 TH LMX1A
